Source: Rummagene, which extracts columns of genes from supplementary tables. Genes are given as human symbols even where the study used another organism, and not in the table's order.

Genes (238): GNA11, CMIP, IL3RA, HECTD3, TULP3, MFAP2, ARHGEF7, NAT10, PLOD1, ATP8B1, CUL7, ADGRA2, RLIM, IRAK1, RABGGTB, DUSP12, ACVRL1, KIRREL1, ADCY4, TOM1, CRTAC1, GGA2, YTHDC1, ASAP2, TLCD3A, EDEM1, HYI, NOMO1, FHIP2A, ELK3, PTPRF, DIXDC1, MOV10, TRAF7, BCAM, AGPAT2, MAN2C1, TPRA1, PTPN23, ZC3H15, BAP1, SEMA3F, RAMP2, DNAJA2, ATP8B2, PLTP, TINAGL1, ADPGK, CTBP1, NRN1, SREBF2, EML3, FLII, LAMB2, DAPK1, CTDNEP1, SLC50A1, DNAJC5, PNKP, XAB2, NKTR, SLU7, QSOX1, GAA, FURIN, TSG101, NPAS2, SRF, EDC4, SPG7, CTDSP1, FZD6, CAMTA2, NMD3, ADAMTS6, CLPTM1L, TNFRSF10D, SRSF7, GRK2, GOLGB1, GOLGA3, COL6A1, TRPT1, TUBGCP6, ENG, TRPC4AP, LDB1, STAB1, PBX2, ITGB3, MGAT1, AP2A1, TSPAN17, NXN, WRNIP1, MEGF6, RNF40, UTP18, SCAF4, ARHGEF1, PIAS3, ARFGAP2, BCAT1, ZFYVE27, NONO, CD276, IP6K2, ASS1, RSRC2, SLC12A4, CRKL, JAG2, FLT4, ARHGEF12, ATP9A, PARP12, CPNE5, ENTPD4, COL3A1, SLC52A2, SPATA20, SPG21, LRRC32, CNOT3, SUGP2, AMPH, LRRC8C, CCNY, PLXNA4, ACVR1, BACE2, MOV10L1, NSMCE3, RRN3, ANKRD17, CDIP1, CDK5RAP3, MECOM, WASF2, FHIP2B, SGTA, RBM6, WDR82, TEK, NOL6, USP4, ULK3, FNBP1L, NAXD, TSPAN14, NUMA1, FLI1, TMUB2, FGD5, PPP6R2, IL33, PTPN12, GNPTG, PCDH1, MMP14, NRBP2, VEZT, RERE, CADM4, CDC73, LSG1, ZC3H7A, TEAD2, BLTP2, ADIPOR1, CARM1, EP300, ATXN7L3, ARRDC1, MLLT1, MGRN1, PXDN, POFUT4, FOXC1, VPS16, PLXNB1, FGFRL1, PLXND1, MAN2B1, MTUS1, EPHB4, ZDHHC9, SLC25A28, PTPRM, AMFR, SULF1, USP48, GPR108, UNC45A, DPYSL3, LZTR1, ATG9A, SEC16A, MARCHF6, SERPINB6, NOTCH1, TBC1D9B, AKT1, SLC75A1, LRRC8A, HAPLN3, MINK1, RBM10, SLC25A29, PPP6R1, RHOT2, SRRM1, SLC9A1, SUN2, QRICH1, RXRB, ITGB4, UCKL1, MDK, INTS1, FBH1, LAMB1, ELN, SKIC2, MAP3K3, SLC16A1, TTYH3, SGSH, GABBR1, HERPUD2, ISYNA1, PLPPR2, WSB1, GIGYF1, TSR1, CHSY1, ESYT2, DHX38
Column: Table2.XLSX-WGCNA_Modules-Black
Caption: Click here for additional data file

Genes (557): ARHGEF10, COX6C, NOSIP, SRGN, ATP5PB, PPP1CA, CCS, RACK1, ZNF428, FAM174C, HMGB2, RNASEH2A, POLR2L, POLR2E, NDUFB6, COX6B1, EIF4H, EBNA1BP2, RPL18A, NDUFB11, NDUFS8, GADD45GIP1, GSTO1, COX4I1, IFITM3, SSR4, NUDC, SH3BGRL3, GTF2F1, IFI27, LYAR, RFLNB, OST4, DCP1A, NELFB, CALM2, ELOB, GPX1, MFGE8, PACSIN3, TBCB, RPL32, SEC61B, FTL, PPP4C, CDIPT, DPM3, C19orf53, RPL38, NICOL1, BANF1, SELENOM, TIMM13, RTCB, EVA1A, MT2A, NF2, SRSF9, SERF2, TPST2, SF3B6, TIMM50, THAP4, RPL10, PHPT1, CLTB, SEC13, RPS23, SAFB, RPS19, HNRNPDL, CD151, NNMT, SF3B5, UFC1, TIMM10, MYL6, PSMC4, CIAO2B, COPE, RPS16, S100A16, NINJ1, ANAPC11, RPL13A, STX5, IMP4, CYC1, HMG20B, MZT2B, PSMD2, PSMD13, PSMD3, CYB5R3, NME1, TPI1, PSMA7, RUVBL2, ZNRD2, TPM1, RPL35, KRT7, DDX39A, RPLP0, TOMM22, RPSA, CD2BP2, PQBP1, TXN2, DDX49, CAPNS1, RAB5C, LRRC59, HMCES, CENPW, CISD1, RRP7A, CHCHD1, EBPL, RPL7A, CYBA, ATP6V0D1, MRPL47, AKR1A1, WDR1, UQCRQ, PAF1, APRT, NOB1, ST6GALNAC4, CDC45, RTL8C, GPS1, DYNLRB1, PRAF2, PDAP1, CCND1, QTRT1, CUTA, GET3, RPS3, AIP, THOC6, PTPRS, H2AZ1, HSPBP1, PLVAP, ARPC1A, TUBB2A, RPL34, MRPL37, DHPS, RPS11, NME3, SZRD1, HNRNPA1, TCIM, TMSB10, LAGE3, FBL, TALDO1, ADISSP, NDUFA3, CAPN1, RHOA, SLC25A5, TK1, RPL22, CRIP2, SNRPD1, AAMP, SAP18, NCLN, DCXR, KDELR1, PSMB1, DDB2, LGALS1, AKR1B1, PSME1, NDUFS5, COPZ1, GPX4, COX6A1, RBM17, DDX54, PSMD11, RPLP2, OAZ1, RPS21, UBE2K, SRCAP, ANXA2, GAMT, PPIA, GNA12, UBL5, MYBL2, RBP1, ATP5MF, CHCHD2, TUBB6, TUFM, RPS5, ADI1, EIF3H, TPM2, CCDC124, NUCB1, UQCRH, UQCRHL, RPL30, ERGIC3, HAX1, MRPL24, EWSR1, CAPZB, SNRPD3, BOP1, PRDX2, RPL5, CLIP3, ASCC2, MYL12B, METTL26, ACTG1, PSMD4, LIG1, COPS6, GNAI2, MRPL33, MAP1B, SHISA5, PHB1, ATP13A2, CIB1, SMARCA4, TOMM7, IDH2, FAU, C12orf57, PHETA1, NUCLEOLIN, HCFC1R1, ATP5MC2, RPS12, PUF60, CTSZ, RPL41, DCTN3, PSMD8, DMAC2, COA4, UROD, THOC7, NDUFB3, IK, EIF3D, POLR2J, CLPP, PRDX1, SNRPD2, FBLN5, TMEM219, CORO1B, MRPL40, S100A6, RAB11B, RPLP1, EIF6, STOML2, RPL11, KARS1, FSCN1, VEPH1, SNCG, RRAS, GPKOW, MAD2L2, PSMB7, TMEM160, RPL27, EMP3, CNBP, EIF5A, WIPI1, MRPL27, CCT5, TAGLN2, BST2, CYFIP1, EEF1B2, PCIF1, RPS8, B4GALT2, PREX1, VARS1, TAF15, CDK11B, EFEMP2, HINT1, PPP2CA, COX5B, FUS, NACA, GADD45B, RPS27A, CRAT, SPRYD3, SPAG7, SOD1, ATP6V1E1, TXNRD2, FLYWCH2, COPS9, EIF3I, DCAF15, EIF3L, EEF1A1, AURKAIP1, RPL10A, BAX, ATP5F1E, RCC1L, RPL27A, H3-5, UBE2M, SNU13, FXYD5, HSPB1, CDH2, RPL26L1, PFDN2, MTCH1, EIF3K, ZMAT2, NME4, OTUB1, AHSA1, PSMB3, TWF2, NDUFB10, MCUB, RPS4X, PYCR1, CDK2AP1, NOP10, GAPDH, RCC1, ATP5F1D, RPL18, SRP14, POLD1, YWHAE, UQCRB, METAP2, MYL9, BEX3, RPL19, NDUFC1, ITGB5, ROMO1, CFL1, LAMTOR4, SART1, CSTB, RNF181, EDN1, RCN3, DHX16, RBX1, MERTK, FIS1, NUDT14, PFN1, RAC3, FIBP, ERAP2, PRMT1, PSMB5, SNRPG, CKS2, PPDPF, DAD1, ANP32E, PLIN3, RPL37, TMEM88, FKBP8, PGLS, ALYREF, RPL37A, TOMM40, MRPS12, IFI6, ISG15, BCAT2, PPP2R1A, COX8A, LAMTOR1, LAMTOR2, SRM, LDLR, CST3, SSBP1, CLTA, VPS25, RPL28, KANK2, RTL8A, RPS15, CHCHD3, FKBP1C, DDA1, COMT, CHMP5, NDUFB7, TEAD4, NUTF2, RPL8, NDUFB4, PHB2, KEAP1, RPL3, NRM, PFDN5, ACTN1, MOSPD3, DGCR6L, RAN, RPL35A, HNRNPA1L3, NDUFS4, HMOX2, BLVRB, FHL1, PLD2, RPS24, SEC61G, STX10, QARS1, S100A11, UBA52, DCTN2, ARF5, HES1, ACOT7, ASF1B, TAGLN, ATP5ME, ZNHIT1, TXN, RPS14, UHRF1, PARK7, TCEAL3, COX7C, DDRGK1, IDH3G, SNRPB, VAT1, CENPB, TMEM147, ARPC1B, ANXA3, PSMB4, PRDX5, PSMB6, JPT1, BBLN, YJU2, PHGDH, SPINDOC, KRT18, COX14, ILF2, SP2, RPL31, SMDT1, HNRNPA1L2, G6PD, ATP13A1, HCLS1, EDF1, UFD1, RPS6, NDUFV1, RHOG, TMSB4X, TFPT, TRIM28, VAMP8, HCCS, RABAC1, ECSIT, CCDC167, NT5C3B, GIPC1, E2F4, LSM7, MRPL9, AP2S1, B3GAT3, ERH, NDUFB9, HNRNPA2B1, HSP90AA1, RPL23, NQO1, RPL36AL, RPS29, PCMT1, FERMT3, RTRAF, UCHL1, TSPO, PFKP, UQCR10, PLP2, TKT, RPS9, PPM1G, RGCC, NFIC, DNAJB1, HSPA1A, STIP1, RPL26, RPS27L, SRI, TIMM8B, GSTP1, TXNL4A, MRPS33, RPL6, PCGF2, COPRS, DTD1, HSD17B10, IFRD2, TRAP1, CYCS, RPL36, FAM162A, ANXA1, FARSA, CNPY3, HAUS1, COX7B, RPL29, NDUFA6, HDLBP, SHARPIN, OCIAD2, ITPA, EIF4EBP1, MED16
Column: Table2.XLSX-WGCNA_Modules-Green
Caption: Click here for additional data file

Genes (368): FKBP1A, HBEGF, UAP1, RB1, TMEM126B, DNAJB9, SLC29A1, SRSF2, SNW1, SLBP, ILRUN, MAPRE2, RAB3GAP1, VPS26A, RAB2A, RDX, ITPRID2, C11orf58, WBP1L, CDC42SE1, TBC1D20, SMARCD1, STX16, SHC1, EPHA2, PCNP, MORF4L2, STX12, TM4SF1, MSL1, PABPC1, TWF1, XXYLT1, CRK, BSDC1, CREB3, CSNK1A1, DBN1, CLIC4, MRPL14, RRM2B, ELOVL5, DDX17, MRPL51, BCAP29, CPSF6, GLUD2, DECR1, FAR1, PPP3R1, LUC7L3, HHIP, GLO1, TMOD3, NEU1, NPM1, SLC25A3, LGALS3, PPIB, EDIL3, PDCD10, MET, TIA1, NEK7, SNX3, COPB1, TPM4, NSUN2, CARD8, CPXM2, STOM, RPL24, S100A10, TFB2M, HP1BP3, CS, UBQLN1, MAPRE1, MKRN1, TAF1C, TPRG1L, TMEM115, YWHAG, LIX1L, ZKSCAN1, ST13, TERF2IP, PAXX, ARFGAP3, SEC62, CASP7, ARPC3, SERPINB8, SF3A2, EIF3A, ATP6V1F, CREBZF, FBRS, JPT2, KRT10, SNRPA, ATP6V1C1, ARF4, GLS, CDKN1B, MYO5A, ABCE1, RAC2, CSNK2A1, TMEM165, NIP7, ARGLU1, PTPN11, FRMD6, ING4, DDX3Y, TBC1D4, MTPN, RBM42, SARAF, SHOC2, ZRANB2, YTHDF2, ADGRL4, CAV1, PDP1, CDC27, ANXA5, GINM1, RAB10, PNMA1, ACTR3, SRPK1, HMGN1, SNTB2, TM2D2, CD46, RHOC, TRA2A, RSRP1, SPIN1, AP3S1, SMIM15, UBE2J1, SETD3, ARMCX1, UACA, FOXO1, RBM15B, ST6GAL1, PTP4A2, SH3BGRL, DNASE2, PPP3CA, MARCHF7, HNRNPC, MXD4, ARVCF, CBX3, TMEM33, SELENOS, TMEM87B, PCMTD1, SET, NAA50, NAGLU, DDX18, RSL1D1, KIF2A, HEXB, CCNG1, IGFBP2, FKBP2, EMCN, TMEM47, NFATC2IP, CCT2, TP53INP2, PRKCH, RPE, HNRNPU, TMEM123, ZFP91, GABARAPL2, EIF4G2, RAB12, ADCY6, HERPUD1, WTAP, SLC30A1, UFM1, SNAPC2, ABRACL, PTBP3, KHSRP, PRPF38B, TSPYL2, GBA2, CDH13, PAFAH1B2, PRPF3, BRD2, OSTC, TARDBP, DEGS1, CBFB, UBQLN4, METTL3, GOLT1B, MRPL32, MYL12A, STX3, DKK3, PHACTR2, WDR44, LTAP1, CUL1, MAP4, LRPPRC, CMPK1, SNRNP70, INTS13, TMEM14C, CDC42, TMEM59, PABPC3, UBE2D3, MBD6, MYO6, PTGES3, YBX1, MORF4L1, SELENOW, NCKAP1, DDX23, IPO5, EIF3J, CRTAP, RTN4, SCYL2, CTDSP2, TOX, RAB11A, GDF3, BNIP2, C5orf24, GOLGA7, BZW1, MIDN, ARL8B, CEP170B, IRF2BP2, RNF149, CERS2, ARMCX3, DGUOK, IL33R, GTF2E2, NDUFA2, DRAM1, F2RL2, RPS17, MRPL15, TM9SF3, YWHAZ, COTL1, SULT1E1, PDCD5, SH2B1, TBP, AKIRIN1, MSN, RNF146, SRRM2, SCARF1, LAMC2, DIAPH1, RANBP2, PRSS23, RABEP1, AMOTL2, AFF1, MMRN1, HPRT1, B4GALT5, CPE, CAMSAP2, POMP, FRMD8, METTL9, CAV2, TAF13, HLA-C, RCC2, CLU, STAU1, MRPL2, ROBO4, GNG12, CSRNP2, NOP14, CARD6, GNG11, BSG, GATD1, CTNNAL1, SUMO2, CTSD, MARCKS, FXR2, LYPLA1, CD55, TIE1, GRSF1, BTBD1, COL18A1, TOB2, SUMO1, NOP2, WASHC4, STRAP, UBN1, SERBP1, COX5A, RAB29, PTTG1IP, AVEN, GSK3A, PLK2, GRB10, EFR3A, UBE2E3, MAPK1, PRCP, RPS7, BCL2L1, COA6, PRKAR2A, BRK1, NBR1, CEBPG, TFPI, NDFIP1, SH3GLB1, ITM2B, SEMA6C, RPS25, RAB6A, WARS1, PTPRE, PHF23, STK38, NDUFA1, YTHDF3, KHDC4, NCBP2AS2, TAF7, ATP1B3, UBE2Q2, MCTP1, SLC35D2, SCAF1, SSB, CSDE1, RBM3, PLEKHB2, GSPT1, ASNS
Column: Table2.XLSX-WGCNA_Modules-Yellow
Caption: Click here for additional data file

Genes (1226): PDLIM7, LITAF, P4HA2, ELF4, COLGALT1, IGF2BP1, BOD1, PCGF3, EIF3G, PLOD2, LRIG3, CDYL2, WAC, FLNC, ITPR3, RAB15, GPR176, CXCL1, FTH1, TICAM1, UBXN1, PIH1D1, LMF2, GPI, PGAP6, HDGFL2, DDX21, DNM2, STING1, ATP6V1D, BRPF3, ROBO3, SOX17, CDC16, GAB2, UBALD2, ZNF581, CLK2, SRSF4, TLE2, ASAP1, MCM7, BCL3, NDRG4, RND3, SF3B2, TSC22D4, GTPBP2, RPL4, MICALL1, TIMP1, SLC7A1, SGK1, NECTIN2, AP2A2, ARPC4, MTMR12, CEP170, MAP4K5, ZMIZ1, HNRNPH3, BRD4, RNF114, FEM1B, ARSJ, ERG, BTBD19, RPS13, CLINT1, MOB3A, OTUD4, TES, RB1CC1, B2M, AGO2, MAPKAPK2, UBR5, TNFRSF25, TCEAL4, FOXP4, CDK17, NSFL1C, ARHGEF15, UBC, CDH24, ZYX, EIF4A2, GNB1, BNIP3L, NARF, U2AF2, EIF1B, NPEPPS, SAMD1, MYL6B, LENG8, DPYSL4, LTBP4, BLCAP, MYO1E, RNPS1, IFNGR2, SERTAD3, RNF25, BAZ1A, TMEM184B, DNAJC1, DUSP14, CCDC85B, HK1, RNF145, SERINC1, TNPO2, MRPS2, CXCL8, STUB1, PPP1R3B, SLC12A7, RAB5A, PLXNA3, EIF2A, ZFP36L2, TRIP6, MAT2B, CHMP1B, MAFG, CYP1A1, SLC35F2, PTGIS, ZC3H7B, TFE3, ATOSB, PHF10, VMP1, LAMA5, NDEL1, RC3H2, ZFAND3, SEC24B, AIMP1, RPS6KA4, PNPLA6, PTOV1, VPS28, DLST, RNF11, CDK10, NELFE, SRPK2, JMJD1C, NIBAN2, CAPN2, ATG4B, EIF5B, QKI, POFUT2, ANKZF1, STK38L, CPSF1, NCK2, RAB32, ARFGEF2, GGA3, GLRX3, CHD3, HSD17B14, EIF4B, STRN4, LMNA, TRIP12, SPHK1, TSSC4, GPSM1, PGAM1, OGFR, PCED1A, RIC8A, PDE8A, LRIG1, SDE2, MYADM, MAST4, ZPR1, PIP5K1C, RIT1, ACOT9, TRMT1, AGRN, FOSL1, TRABD, MTHFD1L, RND1, RASIP1, PMP22, SNAPC4, FLT1, FABP4, PRPF40A, TAPBP, NR1D2, TBC1D8, ACADVL, RAB7A, ETV6, DAZAP1, IL4R, HLA-E, RBM22, PPIL4, WASL, MAP2K3, WDFY1, OSER1, VDAC2, XPO6, UAP1L1, EXT1, WIPI2, MICA, GADD45A, SLC3A2, BTBD6, IL32, ZNF513, RHOB, PRRC2C, YARS1, NECAP2, MAP1LC3B, RAB13, ADAMTS18, SH3GL1, SMURF2, MCRIP1, DKK1, EMD, GPRC5A, FERMT2, STARD4, MEF2A, OPTN, PLEKHO1, ZNFX1, CLASRP, NAV2, SIRT1, FPGS, ACKR3, ECPAS, TAMALIN, RIPOR1, RBM5, UIMC1, STAG2, TCF25, ABCF1, PATL1, MTHFD2, RAB8B, KLHDC3, ADAMTS10, GABARAPL1, PTK2, POLG, MAPK11, SRSF11, KXD1, NFKBIB, MSL3, DAPK3, SGSM3, SS18, IER2, NOL4L, MEDAG, HMOX1, ITGAV, SAFB2, LMBR1L, MCL1, IER3, NELFCD, CDH5, PLXNA2, TOX4, SHMT2, HERC1, NRBF2, PTPRK, ZBTB4, DLGAP4, SNX9, CSNK1G2, GOLGA2, HLA-A, PMPCA, TBX18, MAP1LC3A, LATS2, JUND, AXL, PLAUR, HDAC3, ILF3, ZSWIM4, UCK2, AKAP17A, SMTN, PICALM, SMARCC1, CAB39, NOP53, RING1, H1-0, PNISR, TCIRG1, UBA2, ESAM, FST, DMPK, HOMER3, KMT2E, NUP62, BCAR1, NXF1, GIT1, PFKL, UXT, NFKB2, RRP1, KITLG, COPS2, NRCAM, CAPRIN2, PELI1, ADPRS, PPP4R2, GATAD2B, ATP13A3, NCBP3, PPP4R3A, ABCC1, UHRF2, ACBD3, HGS, PDGFA, LYL1, TGFBR2, MBNL2, RHEB, LOX, SOX4, PNRC1, LAMTOR5, PKN3, SLC16A3, PHC2, EIF1, COL5A2, LBH, IL6ST, VAPA, CCN1, RPS18, TNFRSF1A, RNF122, ADAMTS1, NAT9, GLA, CNPPD1, CDK16, RASSF1, YJU2B, HLA-B, RHOJ, PDCD6IP, CERK, ATN1, POLR2H, FHL2, BYSL, IRAK2, TNFAIP3, BCL10, SHKBP1, GRAMD1A, GARRE1, SERTAD1, FAM43A, GLOD4, BRD1, MARS1, TNFRSF10B, JAK1, IVNS1ABP, H1-10, ESM1, EHD4, HPCAL1, PDLIM5, DNMBP, ADSS2, PRKD2, DAXX, AFDN, CD99, CLIP1, FGFR1, MAP7D1, SP100, RASSF8, HIGD2A, GNL3, FGFR1OP2, DCUN1D5, UBE2R2, SAV1, GNL2, PITPNB, ATP5MJ, GTPBP4, S1PR1, TMEM65, ADRM1, UBE2O, PIEZO1, PLXNB2, BOK, TMEM259, CCNL2, CLCN7, ZBTB40, SUPT5H, TAX1BP1, BTG1, CHMP1A, HMGXB3, KMT5A, COPA, ACSL4, STX2, ABL2, CSNK1D, RASSF3, ZEB1, RPL14, POR, IGF2BP2, SLC39A14, LRRFIP2, GBE1, P4HA1, TOMM34, SERPINE2, ATP6V1B2, CFLAR, SMG5, RAB35, FCHSD2, STAT5B, RBCK1, ZNF207, CCDC86, SOX7, TGFB2, TRIR, KBTBD2, SUN1, SYMPK, HMGA1, ZFAND5, SMAD3, NOAZFP, ZBTB2, PXN, ANKRD1, SHANK3, VIM, SPNS2, RNF19B, PNPLA2, WDR26, SBDS, ZFP36L1, USP35, CDC37, GOLPH3, ADGRG1, MAPK6, PLEKHG2, ACIN1, LARS1, FCGRT, CDC42EP1, VEGFC, PPP1R13L, KIAA2013, HHEX, TCF12, EIF2S2, LDHA, TSR3, TMBIM1, MSANTD3, MTMR6, NFIL3, DEDD, VPS51, TBC1D9, DDAH1, DPP7, CCL2, DDIT3, PLEKHG5, RAC1, PSME2, ZSWIM8, KDM2A, SARS1, ADAM15, SAT2, SF3B1, DDX50, MAF1, RNF41, ZNF618, ARL16, CHTOP, PTMS, SBF1, TMEM63B, PMEPA1, CARD19, PPP1R18, NPDC1, DDAH2, PLK3, EOLA2, RAB11FIP3, SIRAL2, TOR4A, FYTTD1, PVR, RFTN1, TINF2, HIVEP1, FOXC2, SERPINE1, FOXP1, TARS1, MAD2L1BP, GTPBP6, BMPR2, PTPRB, APH1A, CSF2RB, PEAR1, MEAF6, RALA, MEX3D, SOCS3, ANTXR2, DYNC1I2, FNDC3B, SFXN3, VGLL4, SACS, CDK9, ITSN2, SLC17A9, CCSER2, SIGIRR, AKAP12, GNG5, CSNK2A2, RPL12, NFKBIE, DENND3, CMTM3, LONP1, CXCL3, COL6A2, EPB41L3, TMUB1, ZDHHC8, ZNF358, FBXW5, INSIG1, CIC, SQSTM1, ARHGAP17, USP12, DELE1, SEC14L1, GLUL, SLC25A39, EIF3M, OXSR1, TANC1, MYO1D, ITGA5, CIZ1, TNPO1, TGFB1I1, RTCA, IST1, SDC4, GRINA, TIAL1, MAP3K11, PPP1R14B, EEF1A2, MBNL1, CCAR2, SLC6A8, ZNF282, LTBP3, TBCA, ATP6V0B, RELB, YAP1, PHF1, ICAM1, ASXL1, HIF1A, BAG6, GPBP1L1, EIF2S3, ANKRD10, YES1, PTMA, SSU72, LXN, ACVR1B, RUSC2, HDAC7, NOCT, CEACAM19, TP53BP2, TCF3, RRAS2, NET1, CSK, HDGFL3, MED10, EZH2, CDC42EP5, ABI1, CENPT, GPR4, SLC4A2, NFATC4, BAZ2A, TYK2, EMP1, POGZ, ANKRD50, BRI3, CD2AP, SYNJ2, PRCC, EGR1, UBE2Z, PEA15, PUM2, MGAT4B, PELP1, RAPGEF2, GAS6, FRMD4B, CYSTM1, SPRY2, TIPE3, NFKBIZ, MCAM, SLC39A13, HSF1, KIF1C, BCAR3, MTMR2, PLPP4, PPP1CB, RAPGEF1, PDLIM4, PCBP1, IRF6, SBNO2, BASP1, GOLGA4, YBX3, CRTC2, PLEC, DOCK6, ATXN2L, EHD1, VASP, WIZ, GJA1, RSPO3, RALY, TGFB1, WBP2, CHIC2, STX1A, RELL1, SAP30, SPOCD1, RAD23A, CTTNBP2NL, TRIO, SURF6, SLC25A32, CD59, NFKB1, SAT1, EFHD2, PAIP2, TANK, SIPA1, REST, PLCG1, TCEAL9, BMP6, PKIG, TMEM69, MAP4K4, FAM50A, GOLGA8A, WASF1, RAD23B, DVL3, STK25, MRC2, TAB2, BCL7B, FXR1, PLEKHM2, RANGAP1, DLC1, BTN2A1, DOCK4, SCYL1, PDHA1, PPP1R12C, CNN3, CTTN, CAMK2N1, OGT, PODXL, NRBP1, CNRIP1, LZTS2, ARPC2, TNIP1, PLOD3, SAMD8, SLC7A2, UBAP1, ARHGAP23, CDK7, ARHGAP24, FAM120A, PHLDB1, CALCOCO1, CARD11, TAF1D, CDKN1A, SLC71A1, PABPC4, EVA1B, CMTM8, DRAP1, DCBLD1, FBLIM1, CAMLG, COX7A2L, PPP2R5B, RNF126, RNF10, NRG1, DLG4, WWC2, GNAS, INPPL1, PKN1, MARK4, REPIN1, SPAG9, WDR75, GLUD1, GDI1, BTF3, UBTD1, PGM2L1, SETD5, CMTM7, SAMD4A, LSM14A, SH2B3, CLIC1, CCDC9, PUM1, TENT4A, DYRK1B, CDC34, NR1H2, KDM5C, MAP2K2, CSNK1E, FAM193B, TXNRD1, ATP6V1G1, HPS1, PLSCR4, NFATC1, MED12, ELOA, CTIF, MYO1C, RP2, GUK1, ULK1, AFAP1, IL6, NCS1, GNG5B, YRDC, ATF4, SAP30BP, PXDC1, MAP2K1, CASP3, RPL13, RAI14, DCBLD2, SLK, ITCH, PALLD, FAAP100, SEC24A, CD9, BMP2, NUMB, RNF4, LYPD1, MICAL2, ATP2B1, FSTL3, MYOF, WWTR1, CCNL1, C2CD4B, RSPRY1, SIVA1, WDR43, ENTR1, UBE2J2, MPG, PPP1R15B, UBE2B, KLF10, VEGFB, GRIPAP1, PRPSAP1, MACO1, YEATS2, HRAS, ABL1, ETS1, DHRS3, RGL2, SYNPO, HIPK1, AKT3, DHX40, INF2, UBXN6, KAT2A, LAMA4, AKAP8, CSGALNACT2, SWAP70, ZBTB17, KIAA1191, AFF4, NAP1L1, INPP5K, MLXIP, LOXL2, ANKLE2, ALDOA, FBXW11, GARS1, TMEM132A, BUD23, RIPK2, FNBP1, VEZF1, PPP4R1, BFAR, BPGM, MAGI1, PDS5A, MTA1, CAST, ITGA2, NTAN1, ELL2, FHL3, DDX56, HNRNPH1, LTBR, HES4, SPEN, R3HDM4, FAM219A, DDX41, PAFAH1B1, TNFSF15, SPATS2, XPNPEP1, TXNDC5, LUC7L, CCNI, MYBBP1A, ANKRD28, MAFK, RIOK3, USP7, CCDC50, BTG3, GNL1, ARF6, SIN3B, BIRC2, MICAL1, ERO1A, PGF, SNN, CTNNA1, MARCHF5, RAB18, UBE2E1, RAP1A, RNF5, KLF2, SPIRE1, EIF3B, ADAM17, WSB2, KLHL24, MACF1, CLDND1, VDAC1, AMPD2, PSME4, GNA13, BCL6B, AP5Z1, CWC25, MAPK1IP1L, ARRDC2, NLGN2, ZNF598, MAP1S, CALD1, CD81, RAF1, OGA, CLK1, KPNA4, PGK1, SNX4, C1orf122, TFPI2, FAM107B, USP10, MMS19, TRIM37, LHFPL2, BBC3, NLRP1, PGM2, DDX39B, CD63, LIMK2, H3-3B, C20orf96, TRAK1, USP25, JAG1, NADK, MEF2D, STC2, PRNP, RHBDF1, MTSS1, UTP4, INTS11, NEDD9, LYPLA2, SLC6A6, TNIP2, PDGFB, PWP1, PTP4A1, TRIP10, MED15, AKIRIN2, ABR, ARF1, POLR1D, IPO7, CELF1, SASH1, SDCBP, ZFR, PLS3, LIMS1, PES1, PABPN1, STAT3, SLC7A11, SAMD4B, EGFL7, PTX3, PPP2R2A, YY1, HMGN3, SELENOO, AUP1, RPL15, PCBP2, FADS3, SPSB1, LRRFIP1, DSTN, CPOX, SEPTIN11, PDLIM1, BCR, FEZ2, TSPAN3, WWC3, UBALD1, PRR14, COQ10B, PRKCD, ARL8A, RPF1, USF2, PLA2G4A, CASC3, NCOA7, KANK1, SYF2, HDGF, IFNGR1, STAT6, ARHGAP31, RNF44, CTXN1, MYC, MGP, ARAP3, CUL4A, RBM39, KDM6B, PLCB3, PHLDA2, DENND11, ACAP3, MAPK12, WAPL, SSH1, LDB2, CARS1, NCOR2, WDR45B, ZMIZ2, PPFIBP1, SH3GLB2, ARLN, SNAI1, EGLN1, CCAR1, RBM25, RPS2, GRPEL1, GID8, SSBP4, MYO9B, FNDC3A, PPP2CB, PGGHG, ENO1, NPIPA9, BCKDK, MOB2, YPEL5, ANO6, ANP32B, RGS3, MMP10, PALM, INHBA, NR3C1, WDR13, FNBP4, HIPK3, JOSD1, DUSP3, RNF7, SS18L1, TNFAIP2, EIF3E, DVL1, TCF4, CLUH, NEK6, B4GALT1, LACTB, CDV3, RSL24D1, CNOT12, TPT1, SEMA6B, NSMF, MUS81, GATAD2A, MAPK8IP3, SNAPC1, MAX, NHERF2, ZMYND11, YPEL3, ZC3H11A, C11orf68, SGSM2, PRRC2A, ALKBH5, TRIM47, MYCT1, MYO10, ST3GAL6, CDC42EP2, SMS, METRNL, IMPDH1, ELF1, SLC25A6, CORO1C, RASA1, TNFAIP1, MIDEAS, CREB3L2, HILPDA, POLDIP3, SELE, PACS1, MEX3A, RPS20, PNP, HNRNPL, ETS2, PRPF39, CHMP4B, GNB2, RASA3, PRXL2B, FHOD1, KIF13A, RIN2, UBE2G2, CTNNB1, EEF2, RANBP9, ATF5, TNFRSF12A, GMIP, TCERG1, SLC2A6, CHD2, STARD3NL, TRAF4, TPR, DYNC1LI2, STX4, ZDHHC7, ARFGAP1, DENND5A, TMEM120A, PHRF1, DENND4B, WBP4, IRF2BPL, PKIA, PLPP3, AP3D1, VCAM1, TMEM44, PTGS1, RELA, OTUD5, TACSTD2, TTC9C, ARHGAP21, PUS7, RIMKLB, ARHGEF2, DEF8, KDM5B, CPNE1, PDXDC1, GDF15, PPRC1, UBR4, TNKS2, LRRC42, NXT1, SF1, MRGBP, PSAP, NDRG1, DCAF5, CGGBP1
Column: Table4.XLSX-Venn_Diagram_1-Torquoise_not_in_DEG
Caption: Click here for additional data file

Genes (51): BCOR, CSRNP1, EFNA1, ZSWIM6, PFKFB3, ATF3, DUSP6, ARRDC3, KLF6, ARID5A, KDM3A, KDM7A, PIM1, KLF3, VEGFA, NR4A1, FOS, ANGPTL4, KLF7, NFKBIA, RARA, MAFF, HK2, FOSL2, BHLHE40, NAB2, ADM, PIM3, ERRFI1, SMAD7, SLC25A37, JUNB, PTGS2, SLC2A3, UPP1, ANKRD37, ENO2, KLF4, SKIL, BNIP3, SLC2A1, CXCL2, JUN, RCAN1, ZFP36, PPP1R15A, GATA6, F3, FOSB, DUSP1, DDIT4
Column: Table4.XLSX-Venn_Diagram_1-Intersecting_genes
Caption: Click here for additional data file

Genes (21): SMAD7, RARA, DUSP6, KLF3, JUNB, FOSB, ARID5A, UPP1, BCOR, NFKBIA, CXCL2, SKIL, FOS, RCAN1, ZSWIM6, SLC25A37, NR4A1, F3, GATA6, PIM3, ZFP36
Column: Table4.XLSX-Venn_Diagram_2-Discovery_not_in_validation
Caption: Click here for additional data file

Genes (30): PPP1R15A, DUSP1, KDM3A, EFNA1, KLF4, ERRFI1, KDM7A, BHLHE40, VEGFA, ANKRD37, FOSL2, ARRDC3, ANGPTL4, PIM1, HK2, BNIP3, PTGS2, SLC2A1, ENO2, NAB2, CSRNP1, MAFF, ATF3, KLF6, KLF7, DDIT4, PFKFB3, SLC2A3, JUN, ADM
Column: Table4.XLSX-Venn_Diagram_2-intersecting_genes; Table3.XLSX-Validated_30_Genes-Gene_Symbol
Caption: Click here for additional data file

Genes (65): SAMD4A, EDN1, PNRC1, PIK3IP1, PGF, PPARD, IGFBP3, AVPI1, NFKBIZ, ITPKC, CSF2, PLAUR, CDC42EP1, ITGA5, SIAH2, ADRB2, BTG1, DEPP1, RRS1, SLC6A8, GRAMD2B, SEMA4B, BNIP3L, TNFAIP3, C1orf74, BACH1, VGLL3, PPP1R3B, RND3, OVOL1, IRF6, ETS2, SEMA7A, SNX9, TPBG, GRHL3, IL36G, KCTD11, PRSS8, ZNF395, ANKZF1, CSNK1E, INHBA, MKNK2, DUSP5, PRDM1, NFIL3, RAP2B, CTDSP1, HCAR3, POFUT4, TICAM1, RNMT, DUSP10, MIMS1, PFKFB4, NDRG1, FEM1B, P4HA1, HILPDA, ICAM5, SOX4, TENT5A, CA2, EGLN3
Column: Table4.XLSX-Venn_Diagram_2-Validation_not_in_discovery
Caption: Click here for additional data file

Genes (15): PPP1R15A, ATF3, SLC2A1, JUN, SLC2A3, PTGS2, ANGPTL4, FOSL2, DUSP1, MAFF, VEGFA, HK2, KLF6, KDM3A, PFKFB3
Column: Table3.XLSX-CytoHubba_Rank_MCC_Score-Name
Caption: Click here for additional data file

Paper: PMC9722774 (part 2 of 2)
